Paper: PMC11551215
Source: Rummagene, which extracts columns of genes from supplementary tables. Genes are given as human symbols even where the study used another organism, and not in the table's order.

Column: 41598_2024_79334_MOESM3_ESM.xlsx-Sheet_1-Name
Genes (777): HDAC2, BRIP1, BMP5, POLR2J, MAPT, H3C2, AMER1, DUSP10, PIK3CA, BRCA1, MECOM, MRM2, THBS1, PRL, LAMB3, FGF13, HDAC4, RASA4, MAP2K2, CALML3, MMP9, PLA2G4A, TPO, VIM, COL4A5, PHF6, MAPK8IP2, POLE2, IL2RB, BCL2A1, RPA3, WNT6, STAT4, PBRM1, HHIP, AKT3, PLAT, IL12B, EGFR, MLLT3, PTEN, JUN, SIRT4, COL4A6, LAMC3, PRLR, RAD21, PRKAR2A, FANCL, DNMT3A, CREB5, EPHA2, ZNF143, POLR2D, PTPN5, NOTCH1, ERBB2, NASP, SMO, MAP3K5, PITX2, KRT5, DDB2, TNF, KDM5C, SFRP4, NF2, APC, MCM4, TP53, GNAS, KIT, ARNT2, MFNG, BCOR, NOTCH3, FANCE, BAX, TLK2, CDK2, PRKAR2B, ZBTB32, IRAK3, GZMB, AKT2, HSP90B1, SOS2, SGK2, FGF10, THEM4, FANCC, HDAC10, VEGFC, PIK3R1, DLL4, FLNA, TCF7L1, BRCA2, PRKDC, VHL, MSH6, MSH2, FGF2, PRKACA, PLA2G5, MAD2L2, FANCB, SFRP1, CEBPA, CHEK1, CCNB1, TSHR, WIF1, TNC, UBE2T, CHEK2, BIRC7, MYD88, CEBPE, DTX3, STK11, SPP1, CNOT10, ZC3H14, CACNB2, NUBP1, LAMA1, CCR7, NGF, ZNF384, TLR4, ATR, CDC7, PIK3CB, AXIN1, SUV39H2, IL12A, GADD45A, RUNX1T1, IL3RA, LEF1, PIK3R2, RPS6KA6, TP63, PIK3CD, SOX9, ARID1B, PDGFC, SSX1, ERCC2, RBX1, MMP7, FOXL2, PIK3CG, SMAD2, PTPN11, ID2, RAD52, FGF14, PAX5, TGFB1, WNT16, PIK3R3, H3C10, IL6R, DUSP5, ATRX, JAG2, IL15, IL13, FAAP24, MTOR, NPM1, WNT2B, CSF1R, PPP2R1A, IL11RA, GATA1, KRAS, GRIN2B, COL6A6, SF3A3, DLL3, SMAD4, IRS1, ALK, EFNA3, PRKAA2, CDKN2D, TTK, AR, COL11A1, EYA1, HES1, MAP3K8, HOXA10, COL27A1, CHAD, PLD1, CD19, BDNF, RASGRF1, E2F1, CCND3, PML, CREB3L3, LIFR, GATA2, IL7, VEGFD, SKP2, POLD1, ASXL1, CAPN2, FBXW7, SPRY4, DHX16, GADD45B, PIK3R5, CLCF1, DNMT1, TCL1B, GLI1, IL5RA, HOXA11, WNT2, MPO, IL1B, PLCG2, TBL1XR1, NBN, GLI3, NFKBIZ, BMP6, BAIAP3, ALKBH2, CACNA2D2, MAPK8IP1, GTF2H3, ACAD9, FASLG, COL2A1, SYK, SHC1, MAP3K1, FZD2, CASP3, STAG2, CXXC4, CALML6, EFNA2, NFKBIA, STAT3, LAMB4, IL23R, GPATCH3, IL23A, KMT2D, VPS33B, PLCB4, MPL, CSF2, EZH2, WEE1, HSPA1A, IRAK2, MCM5, FLT1, LEFTY1, PPARGC1A, SLC4A1AP, NUMBL, LEPR, DDIT3, ITGA8, TNFRSF10D, HMGA1, FGFR4, E2F5, IL22RA2, CACNA1E, PLA2G4C, TIAM1, IL1A, DKK2, MAP2K1, GHR, PPP3CB, IKBKB, SIX1, NF1, LEFTY2, CCNA2, FGFR1, MYCN, FGF5, JAK3, NFKB1, LAT, RB1, DNAJC14, JAK1, RAC2, ARID1A, EIF4EBP1, SHC2, PLCE1, SPRY1, GPC4, CBL, RIN1, NTHL1, NODAL, PDGFRB, AKT1, MCM7, DUSP6, HDAC11, GNGT1, HSPA6, CDKN1B, CACNG6, CREBBP, PRKACG, FOSL1, TNFRSF10B, ETV7, DDIT4, NGFR, FGF19, GDF6, SMARCB1, FZD10, IBSP, PRKCG, GSK3B, CCNB3, RRAS2, DKK4, ITGA6, HSPA2, DUSP8, PLCB1, BRAF, HES5, PLA2G3, ZIC2, TNFSF10, IL20RB, PTPRR, GATA3, WNT10B, EFNA1, NSD1, CACNA2D1, PPP3CA, IL13RA2, IFNA17, FZD7, TSPAN7, SFRP2, FGF23, VEGFA, MET, CNTFR, CDK6, PAK5, RHOA, AFDN, NTF3, NOS3, H2AX, EGF, MAP3K13, SIN3A, FLNC, FANCG, BMP4, CARD11, MDM2, CTNNB1, CIC, RAF1, SOST, SP1, BCL2, CDC25C, IL1R2, POLD4, FANCF, PPP3CC, GRIN2A, CASP12, SRSF2, HNF1A, ITGA2, MMP3, CDKN2B, COL1A1, MAPK8, JAG1, BMP2, CACNA1H, GNG4, ACVR1B, NRAS, ITGB8, FGF11, ID4, TNN, PRKX, CACNA2D4, MAML2, NTRK1, PTCH1, RASGRF2, IL24, HSPB1, MCM2, MAP3K12, PTGR1, COL3A1, CCNE1, LIF, TMUB2, PPP3R2, CSF3, EFNA5, PTTG2, APH1B, RAD50, IL2RA, CDC25A, AMMECR1L, CACNG4, IL3, NUPR1, HRAS, FGF7, CASP7, CBLC, IFNA2, CXCL8, HDAC1, ITGB3, PIM1, MTMR14, WNT3, HDAC3, ARMH3, STMN1, WNT7B, TLX1, FZD3, MRPS5, NOG, GADD45G, HGF, RUNX1, MAP3K20, SOX17, HELLS, B2M, WNT10A, TNFRSF10A, TGFB2, FUT8, PRKCA, FGF8, NFE2L2, TRAF7, NCOR1, SMC3, IKBKG, CDK4, CACNA1D, CCNO, GRIA3, PLA2G4F, PPP3R1, CACNA1C, ITGA3, KRT14, TTC31, LEP, WNT5A, IL22RA1, TNFAIP3, ACVR1C, NR4A1, NR4A3, KITLG, RFC4, IL7R, TGFBR2, CDKN1C, ATM, CCNA1, CCND1, NTRK2, TSC1, FGF12, LTBP1, CC2D1B, ZNF346, CACNB4, RBM45, NKD1, ITGA7, CACNB3, CALML5, TFDP1, MAPK1, NSD2, COL4A4, SHC4, FZD9, ENDOG, ITGB6, SPRY2, PGF, EPO, FZD8, HDAC6, COL5A1, CREB3L4, KMT2C, OSM, PBX1, PROM1, INHBA, PPP2R2C, MED12, FGF17, TET2, IFNA7, JAK2, PDGFRA, DUSP2, PCK1, PRDM1, DTX1, SOCS2, PRKAR1B, KAT2B, FLT3, DDX50, FGF4, PPP2R2B, PLA2G2A, SMAD3, CDKN1A, BCL2L1, ITGA9, CACNG1, FCF1, H3C8, RELN, CUL1, IGF1R, EPOR, TGFB3, CNOT4, SF3B1, PAX3, SMC1A, RAC3, FGF6, RASGRP2, LAMC2, CREB3L1, RET, ZBTB16, CDC14A, POLR2H, IL19, RPS6KA5, PLA2G10, CHGA, CDC14B, TLR2, KDM6A, CACNA1G, PLA1A, AXIN2, NCAM1, HPGD, IFNG, IL12RB2, IL6, KLF4, IGFBP3, TCF3, PTCRA, BAP1, TNR, COMP, FST, BMPR1B, FGFR3, PCNA, CHUK, CASP9, NPM2, FGF22, WNT7A, RAC1, ANGPT1, ERCC6, XRCC4, HOXA9, PDGFB, THBS4, FANCA, POLB, MLH1, FGFR2, INHBB, MGMT, GAS1, TRIM39, SMARCA4, FGF21, BMP7, RFC3, SHC3, LIG4, MAPK9, FGF18, FGF16, IL10, NSD3, FOXO4, PPARG, WNT4, MAP3K14, IGF1, PPP2CB, SFN, COG7, FOS, SKP1, NOL7, PIK3R4, WT1, ERCC3, RPS27A, SPOP, CSF3R, CDKN2A, USP39, CDC25B, CD14, LRP2, CASP10, WNT11, MAPK12, STAT1, BAD, PAK3, TNFRSF10C, CDKN2C, COL1A2, CDC6, FAS, IL1R1, SETD2, ALKBH3, FN1, CCNE2, TMPRSS2, EDC3, AMH, SMC1B, LAMA3, COL11A2, DAXX, RXRG, CCND2, PRMT8, FGF20, SOCS1, DLL1, IL1RAP, CACNA2D3, IL11, FGF1, SOS1, HMGA2, IL20RA, LAMA5, RASAL1, RELA, MEN1, SOCS3, ABL1, GNA11, IDH2, EP300, DUSP4, FGF9, PRPF38A, RASGRP1, PLAU, H3-5, GNAQ, ID1, HHEX, COL5A2, GNG7, H3-3A, FGF3, PIAS1, UBB, CDH1, XPA, PDGFA, MAP2K4, SMAD9, MDC1, MNAT1, RAD51, FUBP1, SAP130, FEN1, WNT5B, PAX8, CRLF2, COL4A3, PLA2G4E, AGK, CYLD, EIF2B4, ITGB7, MAP2K6, MYC, BMP8A, ZKSCAN5, GNG12, MAPK3, TSLP, PBX3, CAMK2B, MUTYH, ETS2, MLF1, ETV1, NOTCH2, COL24A1, GRIN1, ETV4, SETBP1, RNF43, U2AF1, BIRC3, CD40, ACVR2A, BAMBI, CASP8, GRB2, NFATC1, DKK1, BNIP3, ITGB4, IDH1, PRKCB, DTX4, PKMYT1, HDAC5, UTY, MYB, MAPK10, BID, LFNG, PDGFD, ARID2, PRKACB

Column: 41598_2024_79334_MOESM5_ESM.xlsx-Sheet_1-gene
Genes (729): MFNG, MAP3K1, PITX2, ANGPT1, PTTG2, SMAD9, SMC1B, EFNA3, ID1, DDIT3, MAPT, NSD1, MYD88, BDNF, IL23A, CDK2, PRL, FOS, NKD1, SSX1, MAPK3, IFNA17, GAS1, HDAC2, CALML3, CAPN2, PPP2R2B, CDKN2A, PLD1, MMP3, PLA2G3, NOS3, EPHA2, CCND3, PLA2G4E, IL7, POLR2H, LAT, CACNA1C, ITGB4, ATRX, SIN3A, RELA, CACNA2D3, CREB3L4, MCM2, GNG4, FZD2, MYCN, CBLC, FGF7, ID2, CACNB2, AKT2, MAD2L2, DKK1, MAPK10, GRB2, FZD8, KDM5C, SIX1, STAT1, MGMT, CDKN1C, LAMC3, SOS1, PPP3CC, E2F1, CASP3, XPA, TNFRSF10B, RAC2, MMP9, COL5A2, MDC1, PRKAR1B, OSM, ALKBH3, PPP3CA, FZD7, MSH6, BMPR1B, MAPK1, BRCA2, RHOA, PAX3, HDAC10, CEBPE, GTF2H3, GRIN2B, NF2, EIF4EBP1, KRT5, GNGT1, HES5, CDKN1A, AXIN2, DNMT1, ARID2, FGF19, STK11, PML, PRKAR2A, TLR4, CREB5, MED12, SHC3, SPP1, PTEN, VEGFA, RBX1, PTPN11, PDGFRB, IRS1, CRLF2, PLA2G10, PRKCA, KIT, CCR7, LEFTY2, DTX1, CACNB4, RAD21, SETD2, COL27A1, JAK2, MUTYH, CCNB1, NPM2, PDGFD, TNN, ETV4, WT1, DTX4, JAK1, THBS4, IL6R, CACNG1, RPS6KA6, PLA2G5, LAMB3, MLF1, RELN, COL4A5, NR4A1, GADD45A, MYC, NF1, FEN1, TBL1XR1, MAPK8IP2, RASGRP2, RAF1, FGF14, CASP12, MMP7, FGF13, FBXW7, BMP7, IFNA2, DLL1, MCM5, CNTFR, ETV7, FLT1, FOSL1, FUT8, JAG2, DKK2, ERCC2, ERCC6, FGF6, CDKN2C, STAT4, FGF9, IL1R1, FANCB, H3C2, IL1RAP, RRAS2, HRAS, HSPA1A, TGFB2, IBSP, CASP9, LAMA3, KRT14, VEGFC, TNFSF10, CBL, PLA2G2A, INHBA, ITGB6, IL20RB, MAP3K14, MAP2K4, CALML5, UBE2T, AXIN1, GADD45B, RUNX1, NPM1, PIK3CA, AMER1, PLA2G4F, APC, KRAS, IL3, ITGA9, EFNA5, CSF2, POLD4, SIRT4, NGF, KLF4, KITLG, PIK3R5, TSLP, COL3A1, BMP6, AR, GATA1, CTNNB1, BIRC7, SOCS1, FOXO4, LAMA1, CIC, LIFR, NCAM1, CARD11, PIM1, IKBKG, CASP8, IL22RA1, LEFTY1, PRKACA, SFN, SMAD3, GRIA3, CHUK, TNF, FANCG, RB1, SETBP1, PCK1, TCF7L1, FGF11, CDC14B, TP53, HDAC4, CREB3L3, BCOR, TSPAN7, COL11A2, KMT2D, PRKAR2B, PAK3, MDM2, ARNT2, COL4A3, IL13RA2, NFKBIZ, MAP2K2, FGF23, WNT11, MAP3K20, VIM, ERBB2, PDGFB, TFDP1, IL5RA, MAP3K8, MNAT1, CCND2, CSF3R, IL2RB, FGF8, JAK3, GZMB, NSD2, GNG7, LAMB4, HSPA2, NFE2L2, PTPRR, NR4A3, PLAT, SOCS2, FGF20, WNT4, MAPK8IP1, SFRP1, EPO, WNT3, LEP, TNFRSF10D, E2F5, PRKACB, FASLG, EPOR, CDKN2B, PRKX, IL13, CSF3, GHR, FAS, CEBPA, CACNA1E, WNT2B, ARID1B, IL24, BAX, NSD3, LEF1, COL4A4, PBX1, FANCE, SF3B1, HDAC6, BID, DDB2, COL24A1, RFC4, H3-5, TLR2, THBS1, PLCG2, STAT3, CACNA2D1, WEE1, BMP5, CD40, PLA1A, RFC3, SOX9, MTOR, EGF, FLT3, ASXL1, GNA11, IL3RA, CCNA1, POLR2D, LIG4, SPOP, MLH1, RUNX1T1, PRDM1, DUSP4, FGF2, PRKDC, IL15, NFATC1, CCNA2, CACNG6, MAP3K12, HSPA6, IL20RA, NFKBIA, PLA2G4C, RAD51, ZBTB16, PPP2CB, PLCB4, MLLT3, PIK3CB, IL22RA2, CDKN1B, FZD3, ETS2, FGF18, MAP2K6, GDF6, DUSP2, PDGFC, DUSP10, TP63, FGF1, CXXC4, BRCA1, FANCF, HOXA9, SMO, FGFR2, PDGFRA, KAT2B, MAPK9, NCOR1, RPS6KA5, COL4A6, INHBB, TGFB3, TNFRSF10C, LFNG, SOX17, TGFBR2, MECOM, ACVR1C, FUBP1, PIK3R3, DAXX, POLD1, ABL1, HSP90B1, HSPB1, PHF6, GNAQ, FANCC, IL10, H3C10, TCF3, NGFR, VEGFD, MET, KMT2C, H3-3A, IRAK3, DNMT3A, IGF1R, IRAK2, SOCS3, SKP1, MAPK8, NTHL1, COL1A2, PAX5, CACNG4, PRLR, CACNB3, ID4, WNT7A, MAPK12, NFKB1, H2AX, RNF43, GPC4, PPP3CB, IKBKB, NASP, HMGA1, IL7R, PPP2R1A, NOTCH3, BIRC3, PPP3R1, NTRK1, PIK3R1, VHL, PDGFA, CD19, PIK3CG, TPO, MEN1, GLI3, SMARCB1, SHC2, CD14, ATM, IL11, HDAC1, FLNC, FZD10, AKT3, STAG2, ZIC2, PLAU, CACNA1H, SMARCA4, FAAP24, RAC3, FGF22, NTF3, GSK3B, CASP10, ITGB3, CDK4, BCL2L1, CDC14A, NOG, GNAS, LTBP1, CDK6, IL19, SHC1, FGFR3, ATR, IL1B, WNT2, PPARGC1A, ITGA8, GRIN2A, EFNA2, TMPRSS2, TET2, HELLS, LIF, JUN, POLB, ITGA7, ITGA2, H3C8, CHEK2, TTK, CYLD, BRIP1, ARID1A, SYK, XRCC4, IL6, DTX3, COL6A6, SRSF2, ACVR2A, NTRK2, LEPR, CREBBP, NODAL, IFNG, ITGB7, FGF21, LAMA5, UBB, RASGRF1, PLA2G4A, PIK3CD, FGF16, FN1, HGF, WNT6, PTPN5, CHGA, CDC25A, ALK, FGF5, CSF1R, HHEX, FGFR4, MSH2, COMP, APH1B, PAK5, DDIT4, TNFRSF10A, IGF1, FST, CLCF1, WNT10B, CACNA1D, WIF1, AMH, CALML6, PLCB1, CDC25C, HHIP, CDC7, HDAC11, RAD50, SMAD2, SPRY1, TLX1, FANCL, DKK4, DUSP5, CACNA2D2, STMN1, FGF12, WNT10A, HES1, SUV39H2, POLE2, CCNE1, NBN, PTCH1, FGF4, RASAL1, AFDN, RASGRP1, JAG1, SMAD4, RASA4, BNIP3, COL2A1, TIAM1, GADD45G, NOTCH1, ITGA3, PROM1, EGFR, PCNA, SOST, IL12A, MPO, BAMBI, SOS2, WNT7B, WNT16, IL2RA, EP300, TNC, CDC25B, IDH1, BCL2, SGK2, COL1A1, MAP3K13, MCM7, RAD52, BMP8A, MAML2, DUSP6, MCM4, SFRP2, SPRY4, KDM6A, IL23R, FZD9, ALKBH2, DUSP8, TSHR, TNR, PPARG, MYB, NUPR1, LAMC2, CHAD, PTCRA, NUMBL, ITGB8, TRAF7, SMC1A, NOTCH2, HDAC5, RET, IL1R2, COL11A1, BAD, PRKCG, RIN1, WNT5B, POLR2J, SMC3, IDH2, GATA3, GATA2, FOXL2, CASP7, IL12B, EFNA1, BAIAP3, PBRM1, AKT1, CCNE2, HOXA11, CAMK2B, CCND1, RXRG, ITGA6, PKMYT1, PAX8, IL11RA, CUL1, THEM4, CCNO, FGF10, FLNA, ACVR1B, RAC1, FANCA, CDC6, MAP2K1, PRKACG, HMGA2, PGF, PIK3R2, BAP1, PLCE1, BCL2A1, SFRP4, CCNB3, CDKN2D, GNG12, SKP2, DLL4, PTGR1, TGFB1, PRKCB, SHC4, CXCL8, ZBTB32, PPP2R2C, LRP2, PRKAA2, BRAF, PBX3, FGFR1, WNT5A, CDH1, HNF1A, RPA3, GLI1, U2AF1, FGF3, IGFBP3, HPGD, FGF17, NRAS, ENDOG, CHEK1, ETV1, TSC1, TNFAIP3, DLL3, CACNA1G, COL5A1, EZH2, RPS27A, HOXA10, SP1, CREB3L1, SPRY2, BMP4, MAP3K5, IL12RB2, RASGRF2, BMP2, IL1A, B2M, EYA1

Column: 41598_2024_79334_MOESM6_ESM.xlsx-Sheet_1-Hugo_Symbol; 41598_2024_79334_MOESM6_ESM.xlsx-Sheet_1-SYMBOL
Genes (5): ERCC3, ERCC5, ERCC1, ERCC4, ERCC2
